Paper: PMC13710748
Gene lists read by software from the paper's tables and supplementary files (Rummagene). Names were converted to human gene symbols, whatever the organism studied; row order is not kept.

Column: 41467_2026_78181_MOESM4_ESM.xlsx-fig_3g-Unnamed_2
Genes (31): SUPT5H, TGFB1, SPOCK2, ANGPTL3, SMCHD1, NME2, CRLF3, AFP, CDH1, ROBO1, CCL20, DKK1, CPN2, PSMB5, AKR1C3, VASN, IGF2BP3, UGDH, LCN2, SBNO1, BACC1, IL6ST, CCT8, ACTR2, PRMT5, IDH1, PYGL, BRD2, CAPNS1, LGALS3BP, PRMT1

Column: 41467_2026_78181_MOESM4_ESM.xlsx-Fig_S42-Unnamed_1; 41467_2026_78181_MOESM4_ESM.xlsx-Fig_S42-Unnamed_6
Genes (7): CD81, GPC3, CD44, CD63, AFP, CD9, ACE
